Paper: PMC8270686 (part 6 of 6)
Source: Rummagene, which extracts columns of genes from supplementary tables. Genes are given as human symbols even where the study used another organism, and not in the table's order.

Column: Table_7.docx-2-Unnamed_0
Caption: 2474 were downregulated (Supplementary Table 9, top 20 protein coding genes are presented in **Supplementary Table 7**)  Click here for additional data file
Genes (19): STMN2, DLGAP5, COL2A1, KIF20A, PBK, DCX, HBE1, DLK1, SOX11, HMGA2, FBN2, HBZ, PRSS35, SULT1E1, TUBB2B, MALSU1, COL11A1, TOP2A, ASPM

Column: Table_7.docx-4-Unnamed_0
Caption: 2474 were downregulated (Supplementary Table 9, top 20 protein coding genes are presented in **Supplementary Table 7**)  Click here for additional data file
Genes (20): CCN2, ANXA1, ANXA9, SCNN1A, OMD, CLIC6, MT1H, ESR1, GPM6A, PKHD1L1, TNFRSF11B, DIO1, DAPL1, MT1G, TPO, ART4, DGKI, MT1F, CCDC85A, ADGRF1

Column: Table_7.docx-5-Unnamed_0
Caption: 2474 were downregulated (Supplementary Table 9, top 20 protein coding genes are presented in **Supplementary Table 7**)  Click here for additional data file
Genes (20): NRXN3, CEACAM6, SMTNL2, TFPI2, SHC4, DCAF12L1, PCDH20, CHRNA3, ZNF367, GPR37, CHRNA9, FREM3, NFE2L3, GLRB, TCF24, FGF12, SPON1, GREB1, SCGB3A2, SLC22A3
